Paper: PMC6913140
Source: Rummagene, which extracts columns of genes from supplementary tables. Genes are given as human symbols even where the study used another organism, and not in the table's order.

Column: MCS004374Cri.nxml--Gene
Caption: rare heterozygous variants in common that were also not present in her mother's sequence (**Table 2**)  Rare heterozygous variantsWDR63GOLPH3LMYOCRC3H1PRKD3LRP1BNCKIPSDNIPAL1CSF1RRPS6KA2FREM1GCNT1FANCFMUC15SLC3A2SLC22A24USPL1FARP1MLYCDCHMP1AATG4DMYO9BKMT2BRASGRP4ACTR5FAM65CZMAT5
Genes (27): ACTR5 ATG4D CHMP1A CSF1R DNAI3 FANCF FARP1 FREM1 GCNT1 GOLPH3L KMT2B LRP1B MLYCD MUC15 MYO9B MYOC NCKIPSD NIPAL1 PRKD3 RASGRP4 RC3H1 RIPOR3 RPS6KA2 SLC22A24 SLC3A2 USPL1 ZMAT5
